Paper: PMC8254319
Source: Rummagene, which extracts columns of genes from supplementary tables. Genes are given as human symbols even where the study used another organism, and not in the table's order.

Column: 13287_2021_2419_MOESM1_ESM.xlsx-Table4-Table4_Expression_of_13-gene_signature_for_telomerase_enzymatic_activity_FPKM
Caption: (Invitrogen). The sequences of both the forward and reverse primers are listed in Table S**1**  Additional file 1: Table S1. Primer sequences of genes used in this study. Table S2. Nuber of epithelial-like cell clones. Table S3. primer sequence of si-cMYC. Table S4. Expression of 13-gene signature for telomerase enzymatic activity (FPKM). Table S5. Differentially expressed genes between 3TFs and 3TFs+cMYC
Genes (10): C18orf54, CEP72, EHMT2, HELLS, LIN9, MCM4, PAXIP1, POLE2, REXO5, TERT

Column: 13287_2021_2419_MOESM1_ESM.xlsx-Table4-Unnamed_1
Genes (9): C18orf54, CEP72, EHMT2, HELLS, LIN9, MCM4, PAXIP1, POLE2, TERT
